Source: Rummagene, which extracts columns of genes from supplementary tables. Genes are given as human symbols even where the study used another organism, and not in the table's order.

Genes (419): ABCA2 ABLIM1 ACCS ACOXL ADA2 ADAM23 ADAMTS17 ADGRB1 ADGRL1 ADI1 ADSS1 AGBL2 AGBL4 AGMO ALG11 ALKBH7 ALX4 AMDHD2 ANKRA2 ANKRD50 APLP2 ARID3A ARSI ASIC2 ASL ASTN2 ATP5MG ATP6V1A ATP6V1F B3GAT2 BAIAP2L2 BANK1 BCL2L1 BHMT C1QTNF4 C2CD4C C2orf15 CA11 CACNA1G CACNA1H CACNB1 CAMK4 CAMKMT CAPS CBLN2 CDC42EP3 CDC6 CDH15 CDH22 CDYL2 CELF5 CFAP68 CFAP96 CHN1 CHRNA3 CHRNB4 CHRNE CHST7 CLTRN CNNM4 CNPY2 COL16A1 COMMD7 COX5B CPNE4 CRYBA4 CTSF CTTNBP2 CYB5D1 D2HGDH DHRS13 DHRS4 DLG1 DLX3 DMC1 DMRT1 DNLZ DOK1 DPY19L3 DQX1 DTWD2 DUSP6 EEF1B2 EEF2 EFCAB13 EIF3K ELFN2 EMD EML4 ENOSF1 EPHA10 ERG28 ETV5 FAM120AOS FAM174A FAM43A FBN3 FERMT2 FES FGF17 FGL2 FHIP2B FIBCD1 FOXB2 FSTL3 FZD5 GAD2 GALNS GALR3 GANC GDNF GGN GLG1 GLT1D1 GMPR2 GNPNAT1 GPR146 GPT GRIK5 H2BC14 H3C11 H3C6 H4C13 HBP1 HES1 HESX1 HIGD2A HIP1 HOXC4 HPS1 HSD3B7 HTR1A IL1RAPL2 IL20RB INPPL1 IRF4 IRX2 ISLR IZUMO4 KCNIP2 KCP KDM2B KIAA1217 KLF8 L3HYPDH LAMTOR2 LHFPL1 LHFPL4 LINGO1 LIPT1 LMBR1 LMO2 LMO3 LMX1B LOXL3 LRAT LRRC37B LRRC4B LYN MAP3K12 MBNL3 MKNK2 MMP2 MNMIP1 MPND MT1E MT1X MYL5 MYO3A MYOD1 NBDY NDUFB11 NEGR1 NFIC NFIX NOL3 NPAS1 NPFF NPNT NPR1 NR6A1 NRG3 NRGN NRL NTM NUDT14 NUDT16L1 NUP54 OLFM1 OPRL1 OPTC PAX2 PAX8 PCDHA1 PCDHA10 PCDHA2 PCDHA3 PCDHA5 PCDHA7 PCDHB12 PCDHB13 PCDHB14 PCDHB15 PCDHB2 PCDHB5 PCDHB6 PCDHB7 PCDHB9 PCDHGA1 PCDHGA2 PCDHGA4 PCDHGA5 PCDHGA6 PCDHGA7 PCDHGA8 PCDHGB1 PCDHGB2 PCDHGB3 PCDHGB4 PCGF1 PCSK1 PCYT1B PDE4A PDE6B PDGFD PDK1 PDZD8 PERP PGAP3 PGLS PHKA2 PHYHD1 PIGP PIGZ PIP5KL1 PITX3 PLCD4 PLEKHD1 PLEKHM1 PLK5 PLPP5 PLTP PLXDC2 POLR2H POLR2M POU2F3 PPP1R1C PPP1R9A PPP2R2C PRDM1 PRDM16 PREX1 PRICKLE1 QTMAN RAB3B RABAC1 RACK1 RAMP2 RAPGEFL1 RARA RAX RBM38 REEP6 RHBDL1 RHOH RIGI RIPK4 RIPPLY3 ROBO1 ROBO2 ROBO3 ROR1 RORB RPL10 RPL10A RPL12 RPL14 RPL18 RPL18A RPL19 RPL23 RPL24 RPL29 RPL32 RPL34 RPL36 RPL37 RPL37A RPL38 RPL41 RPL7A RPS15 RPS15A RPS19 RPS20 RPS25 RPS27 RPS3 RPS4X RPS9 RTN4RL2 RYR1 S100A1 S100A13 SACK1H SALL1 SALL2 SCN2A SELENOP SEMA3E SEMA6B SERPING1 SFXN2 SGPP2 SHANK1 SHC2 SIRT5 SIX3 SLC14A2 SLC15A2 SLC24A3 SLC25A18 SLC25A53 SLC27A3 SLC29A3 SLC2A11 SLC32A1 SLC35F3 SLC38A7 SLC39A11 SLC67A2 SLFN13 SLIT3 SLITRK1 SLITRK2 SNX24 SPATA20 SPIN2A SPRED3 SPRY2 SRD5A3 SSC5D SSTR2 SSTR3 STAT3 STK31 STRA6 STYX SWSAP1 SYT1 SYTL1 TBC1D10C TBL1XR1 TCERG1L TCN2 TGFBI TJP3 TLCD1 TLK1 TM7SF2 TM9SF4 TMEM132E TMEM165 TMEM253 TMEM80 TNFRSF1A TP53BP1 TPP1 TPSG1 TRADD TRAPPC6A TRIOBP TTLL6 U2AF1L4 ULK4 USP51 VMAC VPS37B VWA5A WDR72 WIPI1 WNT5A XDH XKR7 YBEY ZDHHC14 ZGRF1 ZIC1 ZIC2 ZIC4 ZNF101 ZNF135 ZNF350 ZNF354C ZNF425 ZNF431 ZNF439 ZNF441 ZNF492 ZNF501 ZNF502 ZNF528 ZNF563 ZNF57 ZNF572 ZNF577 ZNF585A ZNF585B ZNF605 ZNF626 ZNF667 ZNF680 ZNF708 ZNF730 ZNF829 ZNF835 ZNF850 ZNF880 ZNF891
Column: 12915_2022_1324_MOESM4_ESM.xlsx-Cluster_a_genes__FDR_0_05-Cluster_a_genes_1

Genes (478): ABCA2 ABLIM1 ACCS ACOXL ACSL3 ADA2 ADAM23 ADAMTS17 ADGRB1 ADGRL1 ADI1 AGBL2 AGBL4 AGMO ALG11 ALKBH7 ALX4 AMDHD2 ANKRA2 ANKRD50 AOX1 APLP2 ARID3A ARSI ASIC2 ASL ASTN2 ATF7IP2 ATP5MG ATP6V1A ATP6V1F ATP6V1H AZU1 B3GAT2 BAIAP2L2 BANK1 BCL2L1 BHMT BLACAT1 C16orf89 C1QTNF4 C2CD4C C2orf15 CA11 CACNA1G CACNA1H CACNB1 CAMKMT CAPS CAPS2 CBLN2 CDC42EP3 CDC6 CDH22 CDYL2 CELF5 CFAP68 CFAP96 CFD CHN1 CHRNA3 CHRNB4 CHRNE CHST7 CLTRN CMC1 CNNM4 COL16A1 COMMD7 COX5B CPNE4 CRADD CRYBA4 CTSF CTTNBP2 CUX1 CYB5D1 D2HGDH DBP DCXR DERL3 DHDH DHRS13 DHRS4 DLG1 DLX3 DMC1 DMRT1 DNAJC28 DNLZ DOK1 DPY19L3 DQX1 DTWD2 DUSP6 DYNC1I1 EBF4 EEF1B2 EEF2 EFCAB13 EHHADH EIF3K ELFN2 ELP4 EMD EML4 ENOSF1 EPG5 EPHA10 ERG28 ETV1 ETV5 FAM174A FAM43A FBN3 FERMT2 FES FGF17 FGL2 FIBCD1 FOXB2 FOXN2 FREM1 FSTL3 FZD5 GAD2 GALNS GALR3 GANC GDNF GGN GLG1 GMPR2 GNPNAT1 GPAT2 GPR146 GRIK5 GSTZ1 H2AC14 H2BC14 H3C11 H3C6 H4C13 HAS2 HBP1 HES1 HESX1 HIGD2A HIP1 HIVEP1 HOXC4 HPS1 HSD3B7 HTR1A IFI35 IL17RD IL1RAPL2 IL20RB IRF4 IRS4 IRX2 ISLR ITGAV KCND1 KCNIP2 KCP KDM2B KIAA1217 KIF27 KLF8 KRT19 L3HYPDH LAMA5 LHFPL1 LHFPL4 LINGO1 LMBR1 LMO2 LMO3 LMX1B LOXL3 LPAR5 LRAT LRRC34 LRRC37B LRRC4B LYN MAP3K12 MAP3K8 MBNL3 METTL27 MKNK2 MMP2 MNMIP1 MPND MT1E MT1X MYL5 MYO3A MYOD1 NBDY NEGR1 NFIC NFIX NKPD1 NOL3 NPAS1 NPFF NPNT NPR1 NR6A1 NRG3 NRGN NTM NUDT13 NUDT14 NUDT16L1 NUP54 OLFM1 OPRL1 OPTC PAX2 PAX8 PCDHA1 PCDHA10 PCDHA2 PCDHA3 PCDHA5 PCDHA7 PCDHAC2 PCDHB12 PCDHB13 PCDHB14 PCDHB15 PCDHB2 PCDHB3 PCDHB5 PCDHB6 PCDHB7 PCDHB9 PCDHGA1 PCDHGA11 PCDHGA2 PCDHGA4 PCDHGA5 PCDHGA6 PCDHGA7 PCDHGA8 PCDHGB1 PCDHGB2 PCDHGB3 PCDHGB4 PCGF1 PCYT1B PDE4A PDE6B PDGFD PDK1 PDZD8 PERP PGAP3 PGLS PHKA2 PHYHD1 PIGP PIP5KL1 PITX3 PLCD4 PLEKHD1 PLEKHM1 PLK5 PLPP5 PLTP PLXDC2 POLR2H POLR2M POU2F3 PPP1R1C PPP1R9A PPP2R2C PRDM1 PRDM16 PREX1 PRICKLE1 PRR16 QTMAN RAB3B RABAC1 RACK1 RAMP2 RAPGEFL1 RARA RAX RBM38 RDH12 REEP6 RHBDL1 RHOH RIGI RIPK4 RIPPLY3 RMC1 ROBO1 ROBO2 ROBO3 ROR1 RORB RPL10 RPL10A RPL12 RPL14 RPL18 RPL18A RPL19 RPL23 RPL24 RPL29 RPL32 RPL34 RPL35 RPL36 RPL37 RPL37A RPL38 RPL41 RPL7A RPS10 RPS12 RPS15 RPS15A RPS19 RPS20 RPS25 RPS3 RPS4X RPS9 RTN4RL2 RYR1 S100A1 S100A13 SACK1H SALL1 SALL2 SAT1 SCN1B SCN2A SDHAF4 SEL1L3 SELENOP SEMA3E SEMA6B SERPING1 SFXN2 SGPP2 SH3PXD2A SHANK1 SHC2 SHISA2 SIRT5 SIX3 SLC13A4 SLC14A2 SLC15A2 SLC16A3 SLC24A3 SLC25A18 SLC27A3 SLC29A3 SLC2A11 SLC32A1 SLC38A7 SLC39A11 SLC67A1 SLC67A2 SLFN13 SLIT3 SLITRK1 SLITRK2 SNRPN SPATA20 SPIN2A SPN SPRED3 SPRY2 SPTBN4 SRD5A3 SREBF1 SSC5D SSTR2 SSTR3 STAT3 STK31 STRA6 STYX SWSAP1 SYT1 SYTL1 TBC1D10C TBL1XR1 TBL1Y TCEAL7 TCERG1L TCN2 TGFBI TGFBR2 TJP3 TLCD1 TLK1 TM7SF2 TM9SF4 TMEM132E TMEM165 TMEM253 TMEM68 TNFRSF1A TP53BP1 TPCN1 TPP1 TPSG1 TRADD TRAPPC6A TRIM58 TRIM8 TRIOBP TRPM4 TTLL6 TXNDC16 U2AF1L4 UBE3D ULK4 UNC119 USP51 VMAC VPS37B VWA5A WDR72 WIPI1 WNT5A XKR7 YBEY ZDHHC14 ZGRF1 ZIC1 ZIC2 ZIC4 ZMYM5 ZNF101 ZNF135 ZNF229 ZNF300 ZNF350 ZNF354C ZNF385C ZNF431 ZNF439 ZNF441 ZNF492 ZNF501 ZNF502 ZNF528 ZNF558 ZNF563 ZNF57 ZNF572 ZNF577 ZNF585A ZNF585B ZNF605 ZNF626 ZNF667 ZNF680 ZNF708 ZNF730 ZNF829 ZNF835 ZNF850 ZNF880 ZNF891
Column: 12915_2022_1324_MOESM4_ESM.xlsx-Cluster_a_genes__FDR_0_05-Cluster_a_genes_2

Genes (799): A2M ABCA13 ABCB4 ABCC4 ABCD3 ABHD10 ACSS1 ACTA1 ACTC1 ACTG2 ACTN4 ADAM15 ADAM9 ADAMTS12 ADAMTS15 ADAMTS18 ADGRB3 ADGRL4 ADORA1 AGPAT3 AHNAK AIDA AJUBA AKAP5 AKT3 ALDH5A1 ALKAL2 ALPK2 ALX1 AMER2 ANGPT1 ANKRD1 ANXA1 ANXA2 ANXA3 ANXA5 ANXA6 APLF APLN ARAP2 ARHGAP10 ARHGAP30 ARHGAP6 ARHGDIB ARID5B ARK2C ARL10 ARL4A ARL8A ARMCX1 ARMCX4 ARMH4 ARPC5 ASB2 ASPG ASPM ATAD2 ATF3 ATP10D ATXN1 AXL B2M B3GNT5 BAALC BACH2 BAIAP2 BCHE BCL2 BCL6 BCO1 BDKRB2 BEND6 BICC1 BIVM BMAL2 BMI1 BMP4 BMPR1B BNC1 BOK BTBD3 BTG3 C11orf96 C12orf75 C1orf226 C22orf23 C2CD2L C3orf70 C8orf34 C9orf72 CA3 CACHD1 CACNG4 CADM4 CADPS CALCRL CALD1 CALHM2 CAPN6 CAPZA1 CASQ1 CAST CAV1 CAV2 CAVIN1 CCDC184 CCDC3 CCDC50 CCN1 CCN2 CD274 CD44 CD47 CD58 CD82 CDCA8 CDH13 CDH8 CDK1 CDKN1B CDKN2B CDKN2D CDV3 CEBPD CENPA CENPV CEP55 CEP57L1 CEP70 CEP85 CER1 CERK CFAP46 CFL2 CHL1 CHN2 CHSY3 CIBAR1 CITED1 CKAP2L CLDN5 CLDND1 CLGN CLVS2 CMTM7 CNN1 CNRIP1 CNTN2 COL11A1 COL12A1 COL1A2 COL4A1 COL4A2 COL5A3 COL6A6 COLEC12 COMMD3 CORO1C COTL1 CPA4 CPE CPEB1 CPM CPS1 CPVL CRAT CREB5 CRTC3 CSF1 CSRP1 CST3 CTNND2 CTSZ CTXND1 CX3CL1 CXCL14 CXXC4 CYLD CYP19A1 CYP1B1 CYS1 DAAM2 DAB2 DACT3 DAGLA DCHS1 DCHS2 DDHD2 DDIT4L DDR2 DDX60L DENND1B DEPDC1 DGCR6 DIPK1C DIRAS2 DIRAS3 DKK1 DKK2 DLC1 DMRTA1 DNAAF11 DNAH14 DNAJC1 DNER DNM3 DOCK10 DPF3 DPY19L1 DPYD DRD2 DRD4 DUSP3 DYRK3 DZIP1L EBF3 EDN1 EDNRA EFR3B EGFR EGLN3 EHD1 EIF5A2 ELAVL2 ELF4 ELOVL1 ELOVL2 EMILIN2 EML6 EMP2 EMP3 ENDOD1 ENTREP2 EPHA3 EPHA7 EVL EXO1 EYA2 EYA4 F3 FAF1 FAM107A FAM107B FAM110B FAM219A FAM81A FAT3 FGF1 FGFBP3 FH FHL1 FIBIN FILIP1 FILIP1L FLNB FN1 FNDC10 FNDC4 FNIP2 FOSL2 FOXB1 FOXP1 FRMD3 FRMD4B FRMD6 FST FUT4 FUT9 FYTTD1 GABRB2 GALE GALNT10 GALNT13 GARIN1B GAS2L3 GCLM GDPD5 GFRA2 GGH GKAP1 GLCCI1 GLCE GLIPR1 GLRB GLRX2 GLTPD2 GNB1 GNB4 GNG11 GNPDA2 GOLGA1 GPC6 GPD2 GPR156 GPR161 GPR20 GPSM2 GREB1 GRIA1 GRIA3 GRM1 GSC GSTM3 GSTM5 GUCY1A2 H1-0 H1-10 HABP4 HBEGF HDAC9 HES4 HES5 HEY1 HMX3 HNMT HOMER2 HOOK3 HPSE2 HS3ST3A1 HS3ST3B1 IDH2 IER5 IFFO2 IFI16 IFIH1 IGFBP7 IGFBPL1 IGSF11 IL17D IL1A IL1R1 IL32 IMMP2L INKA1 INSM1 IQGAP3 IRAK1 IRAK3 IRF8 IRS1 IRS2 ISL1 ITGA4 ITGB1BP1 ITGB3 ITPRIPL2 JAG1 JAK2 JOSD1 JPH2 JRKL JUN KATNA1 KCND3 KCNIP1 KCNJ14 KCNJ8 KCNMB1 KCNRG KCTD11 KCTD12 KCTD20 KHDC1 KIAA1328 KIAA1549L KIAA1614 KIF14 KIF25 KIRREL2 KLF6 KLHDC1 KLHDC8A KLHL13 KLHL2 KMT5A KREMEN2 KRT17 L1CAM LAMA3 LAMA4 LAMTOR5 LANCL1 LARP6 LGALS8 LGALSL LIFR LIN7A LIPG LIX1L LMOD1 LOX LOXL4 LPAR6 LRCH2 LRFN5 LRRC3 LRRC58 LRRC8C LSM11 LTBP1 LUM MAB21L1 MACIR MAFF MAGI3 MALT1 MAMDC2 MAP1LC3C MAP3K14 MAP3K20 MAP4K4 MAPKAPK2 MASP1 MBOAT2 MC1R MCAM MCUB MED8 MEF2C MEIS1 METTL24 MGAT5 MLF1 MLLT3 MMP19 MPEG1 MPZ MRC2 MROH8 MTCL3 MTMR10 MTMR6 MTR MYBL2 MYL9 MYO16 MYOCD MYOF NAB1 NABP1 NALF1 NANP NBEAL1 NBL1 NCAM2 NCKAP5 NDFIP2 NDNF NDRG1 NDRG4 NEDD4 NEDD9 NEFL NEK2 NEK6 NES NEUROD4 NFE2L2 NFIA NFKB1 NFKB2 NFKBIZ NGEF NHLH1 NID1 NIPAL4 NIPSNAP3A NKX6-1 NKX6-2 NLGN1 NNT NOD1 NOG NOS1AP NR4A2 NR4A3 NRIP3 NRN1 NUBPL NUDT11 NUDT19 NUF2 NXPH2 OAS3 ONECUT2 OPTN ORAI2 OSBPL5 OSBPL6 OSGEPL1 OSMR OTULINL OXCT1 OXR1 P2RX7 PABPC5 PACS1 PAG1 PALM2AKAP2 PAPPA PAPPA2 PBK PBX3 PBX4 PCDH19 PCDH8 PCDH9 PCDHGC3 PCGF5 PCLAF PCSK2 PDE10A PDE3A PDE3B PDE4D PDE8A PDGFRB PDLIM3 PDLIM4 PDP1 PEA15 PELI1 PELI3 PEX11A PFN2 PGCKA1 PHACTR2 PHETA1 PHF19 PHF24 PICALM PID1 PIK3C2B PKM PLAGL1 PLAU PLCB4 PLEKHO1 PLK2 PLOD3 PLPPR5 PM20D2 PMEL POGLUT3 POLR3GL POPDC1 POPDC3 PPARGC1A PPIL6 PPM1L PPP1R12B PPP1R14C PPP1R15A PPP1R3F PPP3CC PRC1 PRELID2 PRELP PRIMA1 PRKACB PRKCA PRKCE PRMT8 PRR5L PRXL2A PRXL2C PSRC1 PSTPIP2 PTPDC1 PTPN21 PTPRM PTX3 PURA PXK RAB11FIP1 RAB27A RAB27B RAB32 RAB9B RADX RALB RAP1A RASSF1 RB1 RBM20 RCAN1 RCAN3 RCSD1 REEP1 RELB RELL1 RFTN1 RFTN2 RGS20 RGS3 RGS5 RGS9 RHBDL2 RIC1 RIC8B RIMS3 RND1 RNF128 RNF144A RNF157 RNF180 RNF182 RNF2 RPRML RPS6KA3 RRM2 RTL8B RUSC2 RYR3 S1PR1 SAMD4A SBDS SCARA3 SCMH1 SCML1 SCO2 SCRG1 SCRN1 SCUBE2 SDC2 SEMA3C SEMA5A SERPINE1 SESTD1 SEZ6L SFT2D2 SGIP1 SH2D3C SH3GLB1 SH3KBP1 SH3RF1 SH3TC1 SH3TC2 SH3YL1 SHC3 SHROOM3 SIMC1 SKAP2 SLC1A4 SLC25A24 SLC25A51 SLC34A2 SLC35G2 SLC36A4 SLC41A2 SLC4A10 SLC7A14 SLC8A1 SLCO3A1 SLIT2 SMAD9 SNAP25 SNAP91 SNCA SNCAIP SNTA1 SNX1 SNX25 SNX7 SORBS2 SORCS1 SORCS3 SOX3 SP110 SP140L SPAG6 SPAG9 SPARC SPART SPHK1 SPOCK1 SPON1 SPSB1 SPSB4 SPTB SQSTM1 SSPN SSX2IP ST3GAL6 ST8SIA1 STK17B STK32B STX12 STXBP6 SUCLG1 SULF1 SUN2 SUSD1 SVEP1 SVIP SYNE1 SYNM SYNPO SYT16 SYTL2 TACC1 TAF1A TAGLN TANC1 TANC2 TAS1R3 TBC1D12 TBC1D30 TCEAL5 TDRD7 TEK TENM2 TEX30 TFAP2A TGFB2 TGM2 THBS1 THBS4 TIE1 TIFA TIMP2 TIMP3 TIPARP TIPRL TLNRD1 TMCC2 TMCC3 TMED8 TMEM108 TMEM170B TMEM255A TMEM62 TMEM65 TMOD1 TMOD2 TMSB15A TMSB15B TNFAIP3 TNFRSF21 TNFRSF9 TNFSF15 TNFSF4 TNN TNS1 TOX3 TPM1 TRABD2A TRAF3 TRIM16 TRIM61 TRIM9 TRIO TRMT9B TRPC4 TSEN15 TSHZ2 TSPAN7 TSPYL5 TTL TTPA TUBB2B TWIST1 TXNRD2 TXNRD3 UAP1 UBE2E3 UBE2J1 UBE2T UCHL5 UGCG USH2A VASH1 VAT1L VEGFC VGF VGLL3 VTCN1 VXN WASF3 WDR47 WIPF1 WNT2B ZBED11 ZBTB18 ZDHHC1 ZFHX3 ZFPM2 ZHX3 ZNF132 ZNF280B ZNF367 ZNF382 ZNF385D ZNF536 ZNF619 ZNF703 ZNF704 ZNF800 ZYG11B
Column: 12915_2022_1324_MOESM4_ESM.xlsx-Cluster_b_genes__FDR_0_05-Cluster_b_genes

Genes (1066): AADAT AAK1 ABCA13 ABCB10 ABCB4 ABCC4 ABCD3 ABHD10 ABHD2 ACADM ACAP3 ACOT4 ACSS1 ACTA1 ACTC1 ACTG2 ACTL6B ACTN4 ADAM15 ADAMTS12 ADAMTS15 ADAMTSL1 ADCYAP1R1 ADGRB3 ADGRL4 ADORA1 ADPRS AFF3 AGPAT3 AHNAK AIDA AJUBA AK2 AKAP1 AKAP5 AKR1C1 AKT3 ALDH5A1 ALKAL2 ALKBH2 ALPK2 ALX1 AMER2 AMPD2 ANAPC13 ANGPT1 ANGPTL7 ANKRD1 ANKRD34A ANKRD42 ANKRD45 ANKS1B ANP32E ANXA1 ANXA2 ANXA5 ANXA6 APCDD1 APLF APLN APOA1 AQP1 ARAP2 ARHGAP29 ARHGAP6 ARHGEF10L ARHGEF11 ARHGEF4 ARHGEF7 ARID5B ARK2C ARL10 ARL4A ARL8A ARMCX1 ARMCX4 ARMH4 ARPC5 ASB13 ASB2 ASCL1 ASIC1 ASPG ASPM ATAD2 ATAD3A ATF3 ATP10D ATP6V0E2 ATP7B ATP8A2 ATXN1 AUNIP B2M B3GNT5 BAALC BACH2 BAIAP2 BCL2 BCL6 BDKRB2 BEND6 BEX1 BICC1 BIVM BMAL2 BMI1 BMPR1B BNC1 BOK BPNT1 BSDC1 BTBD3 BTBD6 BTG3 C11orf96 C1QTNF3 C1orf174 C1orf198 C2CD2L C2orf72 C3orf70 C9orf72 CA3 CACHD1 CACNG4 CADM4 CADPS CALD1 CALHM2 CAMSAP2 CAPZA1 CASQ1 CAST CAV1 CAV2 CAVIN1 CBARP CCDC13 CCDC18 CCDC184 CCDC3 CCDC50 CCN1 CCN2 CD163L1 CD247 CD274 CD44 CD47 CD58 CD82 CD83 CDADC1 CDC42SE1 CDCA8 CDH13 CDH8 CDK20 CDKN1B CDKN2B CDKN2D CDO1 CDV3 CELF3 CENPA CENPF CENPL CENPV CEP350 CEP55 CEP57L1 CEP70 CEP85 CER1 CERK CERS2 CFAP46 CFAP90 CFL2 CHL1 CHN2 CHRNA4 CHST10 CHSY3 CIBAR1 CITED1 CKAP2L CKAP4 CLCC1 CLDN18 CLDN5 CLGN CLK2 CLSPN CLSTN2 CLVS2 CMPK1 CMTM7 CNIH2 CNN1 CNRIP1 CNTN2 CNTN3 CNTN6 COA7 COL11A1 COL12A1 COL15A1 COL1A2 COL4A2 COL5A2 COL5A3 COL6A6 COLEC12 COMMD3 COP1 CORO1C COTL1 CPA4 CPE CPEB1 CPEB2 CPLX2 CPM CPS1 CPVL CRAT CREB3 CREB5 CRTC3 CSF1 CSRP1 CST3 CTNND2 CTPS1 CTSZ CTXND1 CX3CL1 CXCL14 CXXC4 CYB5R1 CYP1B1 CYP26B1 CYS1 DAAM2 DAB2 DACT3 DAGLA DAPK2 DCHS1 DCHS2 DCLRE1B DCT DDHD2 DDIT4L DDR2 DDX20 DDX60L DEGS1 DENND1B DEPDC1 DGCR6 DHFR DIPK1C DIRAS2 DIRAS3 DKK2 DLC1 DLL3 DNAAF11 DNAH14 DNAJC1 DNER DNM3 DOCK10 DPF3 DPYD DPYSL2 DRD2 DRD4 DTNA DUSP3 DYRK3 DZIP1L E2F1 E2F2 EBF3 EBNA1BP2 EDN1 EDNRA EFNA3 EFR3B EGFR EGLN3 EHD1 EIF2B3 ELAVL2 ELAVL3 ELF4 ELMOD1 ELOA ELOVL1 ELOVL2 EMILIN2 EML6 EMP1 EMP2 EMP3 ENDOD1 ENTREP2 EPHA3 EPHA7 EPHB1 EPHX4 ESRRG EVI5 EVL EXO1 EXOSC10 EYA2 EYA4 F3 FAF1 FAIM FAM107A FAM107B FAM110B FAM111B FAM181A FAM219A FAM43B FAM50B FAM76A FAM78B FAM81A FAM89B FAT3 FBXO42 FGF10 FH FHL1 FHL3 FIBIN FILIP1 FILIP1L FIRRM FLNB FN1 FNDC4 FNIP2 FOSL2 FOXB1 FOXP1 FRMD3 FRMD4B FRMD6 FRY FST FUCA2 FUT4 FUT9 FYTTD1 GABRA2 GABRB2 GALE GALNT10 GALNT13 GALNT18 GARIN1B GAS2L3 GCLM GDPD5 GFRA2 GGH GKAP1 GLB1L2 GLCE GLDN GLRB GLRX2 GLTPD2 GNB1 GNB4 GNG11 GNG5 GNL2 GNPDA2 GOLGA1 GORAB GPD2 GPM6A GPR135 GPR156 GPR161 GPR20 GPR27 GPRASP2 GPSM2 GPX7 GREB1 GRIA1 GRIA3 GRIK3 GRM1 GSC GSDME GSTM3 GSTM5 GTF2B GUCY1A2 H1-0 H1-10 HABP4 HBEGF HDAC9 HERPUD1 HES4 HES5 HEY1 HLF HMX3 HNMT HOMER2 HOOK3 HPSE2 HS2ST1 HS3ST3A1 HS3ST3B1 HTR2C IDH2 IER5 IFFO2 IFI16 IGFBP7 IGFBPL1 IGIP IGSF11 IGSF3 IL11RA IL17D IL32 INKA1 INSM1 IPO13 IPO9 IQGAP3 IRAK1 IRAK3 IRF8 IRS1 IRS2 ISL1 ITGA4 ITGB1BP1 ITGB3 ITGB8 ITPKB ITPRIPL2 JAG1 JAK2 JOSD1 JPH2 JUN KANSL3 KATNA1 KAZN KCND3 KCNJ14 KCNJ8 KCNK12 KCNK2 KCNMB1 KCTD11 KCTD12 KCTD20 KCTD3 KEAP1 KHDC1 KIAA1328 KIAA1549L KIAA1614 KIAA1755 KIF14 KIF1B KIF25 KIF2C KIF7 KITLG KLF6 KLHDC1 KLHDC8A KLHL13 KLHL2 KLHL31 KLHL32 KMT5A KREMEN2 KRT17 L1CAM LAMA3 LAMA4 LAMTOR5 LARP6 LGALS3 LGALS8 LGALSL LIFR LIN7A LIN9 LIX1L LMNA LMOD1 LONRF2 LOXL4 LRCH2 LRFN5 LRRC3 LRRC58 LRRC8C LRRN2 LSM11 LTBP1 LUM LYPD1 MAB21L1 MACIR MAFF MAGEA4 MAGI3 MALT1 MAMDC2 MAMLD1 MAP1LC3C MAP3K14 MAP3K20 MAP4K4 MAP6D1 MAP7D1 MAPKAPK2 MARCKS MARCKSL1 MASP1 MBNL1 MBOAT2 MC1R MCAM MCUB MED8 MEF2C MEIS1 METTL24 MFN2 MGARP MGAT5 MINAR1 MKNK1 MLF1 MLLT11 MLLT3 MMP19 MOB3C MPC1 MPC2 MPEG1 MPZ MRAS MROH8 MSC MTCL3 MTF1 MTFR1L MTMR1 MTMR10 MTMR6 MTR MXRA8 MYBL1 MYBL2 MYCL MYL9 MYO16 MYOCD MYOF NAB1 NABP1 NALF1 NANP NBEAL1 NCAM2 NCKAP5 NDFIP2 NDNF NDRG1 NDRG4 NECTIN3 NEDD9 NEFH NEFL NEFM NEK2 NEK6 NES NEUROD4 NFASC NFE2L2 NFIA NFKB1 NFKB2 NFKBIZ NGEF NHLH1 NHSL1 NID1 NID2 NIPAL2 NIPAL4 NIPSNAP3A NKAIN1 NKAIN2 NKX6-1 NKX6-2 NLGN1 NNT NOD1 NOG NOL4 NPL NPY2R NR4A2 NR4A3 NRIP3 NRN1 NSG2 NTN4 NUBPL NUDC NUDT11 NUDT19 NUF2 NXPH2 OAS3 ONECUT2 OPN3 OPTN ORAI2 OSBPL5 OSBPL6 OSGEPL1 OTULINL OXCT1 OXR1 OXTR P2RX7 PABPC5 PACS1 PAG1 PALM2AKAP2 PAPPA PAPPA2 PAQR4 PBK PBX3 PBX4 PCDH15 PCDH19 PCDH8 PCDH9 PCDHGC3 PCGF5 PCSK2 PCSK6 PDE10A PDE1C PDE3A PDE3B PDE4B PDE4D PDE4DIP PDE8A PDLIM3 PDLIM4 PDP1 PEA15 PELI3 PEX11A PFN2 PGCKA1 PHACTR2 PHETA1 PHF19 PHF24 PHYHIPL PI15 PI4KB PICALM PID1 PIK3C2B PINX1 PKM PLAGL1 PLAU PLCB4 PLCXD2 PLCXD3 PLEKHG3 PLEKHM2 PLEKHO1 PLK2 PLOD3 PLPPR5 PM20D2 PMEL PMVK PNRC2 POGK POGLUT3 POLR3GL POPDC1 POPDC3 PPARGC1A PPIL6 PPM1L PPP1R12B PPP1R14C PPP1R15A PPP1R3F PPP2R5B PPP3CC PRC1 PRDM2 PRELID2 PRELP PRIMA1 PRKAA2 PRKACB PRKCA PRKCE PRMT8 PRR5L PRXL2A PRXL2B PRXL2C PSD3 PSEN2 PSRC1 PSTPIP2 PTGFRN PTPDC1 PTPN21 PTPRM PTPRN PTPRR PTX3 PURA PXK PXYLP1 RAB11FIP1 RAB27A RAB27B RAB32 RAB9B RABIF RADX RALB RALGAPA2 RAP1A RARB RARRES1 RASSF1 RASSF2 RB1 RBM20 RCAN1 RCAN3 REEP1 RELB RELL1 RETREG1 RFTN1 RFTN2 RFX2 RGS2 RGS20 RGS3 RGS4 RGS5 RGS9 RHBDL2 RHOBTB2 RIC1 RIC8B RIMKLA RIMS3 RIOX2 RIPOR2 RND1 RNF128 RNF144A RNF157 RNF175 RNF180 RNF182 RNF2 RNF212B RNF220 RO60 RORA RP9 RPRML RPS6KA3 RPS6KC1 RRAD RRAGC RRM2 RTL5 RTL8B RTL8C RUSC2 RYR3 S1PR1 SACS SAMD4A SAP30 SBDS SCARA3 SCMH1 SCML1 SCRG1 SCUBE2 SDC2 SDCCAG8 SDE2 SELPLG SEMA3C SEMA5A SERPINE1 SERTAD4 SESTD1 SEZ6L SFT2D2 SGF29 SGSM2 SH2D3C SH3GLB1 SH3KBP1 SH3RF1 SH3RF3 SH3TC2 SH3YL1 SHC3 SHROOM3 SIK2 SIMC1 SKAP2 SLC10A4 SLC1A4 SLC25A24 SLC25A34 SLC25A51 SLC26A1 SLC30A10 SLC34A2 SLC35D1 SLC35G2 SLC36A4 SLC41A2 SLC44A5 SLC5A9 SLC66A1 SLC6A9 SLC7A14 SLC8A1 SLC8A3 SLCO3A1 SLIT2 SLITRK3 SMAD9 SMKR1 SNAP25 SNAP91 SNCAIP SNTA1 SNX1 SNX25 SNX7 SORBS2 SORCS1 SORCS3 SOX3 SP110 SP140L SPAG1 SPAG6 SPAG9 SPARC SPART SPATA13 SPHK1 SPOCK1 SPON1 SPP1 SPRTN SPSB1 SPSB4 SPTB SQSTM1 SRGAP2B SSPN SSX2IP ST18 ST3GAL6 ST6GALNAC3 ST7 ST8SIA1 STBD1 STEAP1B STIL STK17B STK32B STOML3 STS STX12 STXBP6 SUCLG1 SULF1 SUN2 SUSD1 SV2B SV2C SVEP1 SVIP SWT1 SYNE1 SYNM SYNPO SYT16 SYTL2 SYTL5 SZT2 TACC1 TAF1A TAF5L TAGLN TANC2 TBC1D12 TBC1D30 TCEAL2 TCEAL5 TCEANC2 TDRD7 TECPR1 TEK TENM2 TEX30 TGFB2 THBS1 THBS4 TIE1 TIFA TIMP2 TIMP3 TIPARP TIPRL TLNRD1 TMCC2 TMCC3 TMED5 TMED8 TMEM108 TMEM150C TMEM163 TMEM170B TMEM183A TMEM255A TMEM62 TMEM65 TMOD1 TMOD2 TMPRSS5 TMSB15A TMSB15B TNFAIP3 TNFRSF21 TNFRSF9 TNFSF15 TNFSF4 TNS1 TOX2 TOX3 TPM1 TPPP3 TRABD2A TRAF3 TRIM16 TRIM45 TRIM61 TRIM9 TRIO TRMT9B TRPA1 TRPC4 TSEN15 TSHZ1 TSHZ2 TSPAN7 TSPYL5 TTL TTLL11 TTPA TTYH1 TUBB2B TUBB3 TUSC1 TXLNA TXNRD2 UAP1 UBAP2L UBE2E3 UBE2J1 UBE2Q1 UBE2T UCHL5 USH2A VANGL1 VASH1 VAT1L VEGFC VGF VGLL3 VPS45 VPS72 VTCN1 VXN WASF1 WASF3 WDR13 WDR47 WDR76 WFIKKN1 WIPF1 WNT2B YOD1 ZBED11 ZBTB17 ZBTB18 ZBTB47 ZC3HAV1 ZC3HAV1L ZDHHC1 ZFHX3 ZFPM2 ZHX3 ZMYND10 ZNF280B ZNF362 ZNF367 ZNF385D ZNF536 ZNF619 ZNF669 ZNF703 ZNF704 ZNF800 ZNHIT6 ZYG11B
Column: 12915_2022_1324_MOESM4_ESM.xlsx-Cluster_b_genes__FDR_0_05-Cluster_b_genes_1

Genes (622): ABCA13 ABCB10 ABCB4 ABCD3 ABHD10 ACOT4 ACTA1 ACTC1 ACTG2 ACYP2 ADAM9 ADAMTS12 ADCYAP1R1 AGPAT3 AHNAK AJUBA AKAP5 ALCAM ALDH5A1 ALPK2 ALX1 ANAPC13 ANGPT1 ANKRD1 ANKRD42 ANKRD45 ANP32E ANXA1 ANXA2 ANXA5 ANXA6 APLF APLN ARAP2 ARHGAP29 ARHGAP30 ARHGAP6 ARHGDIB ARID5B ARK2C ARMCX1 ARPC5 AS3MT ASB2 ASPG ATF3 ATP10D ATP6V0E2 ATP7A ATP8A2 ATXN1 AXL BAALC BACH2 BAIAP2 BCHE BCL2 BCO1 BEND6 BIVM BMI1 BMPR1B BNC1 BSDC1 BTBD3 BTG3 C11orf96 C12orf75 C1orf198 C3orf70 C9orf72 CA3 CACHD1 CACNG4 CADM4 CADPS CALD1 CAPZA1 CAST CAV1 CAV2 CAVIN1 CBARP CCDC184 CCDC50 CD274 CD47 CD82 CDCA8 CDH13 CDH8 CDK20 CDKN1B CDKN2B CDKN2D CDV3 CEBPD CENPL CENPV CEP55 CEP57L1 CER1 CERK CERS2 CFL2 CHL1 CHRNA4 CHST10 CIBAR1 CKAP4 CLDND1 CLGN CLK2 CLSPN CLSTN2 CLVS2 CNN1 CNRIP1 CNTN2 CNTN3 CNTN6 COL11A1 COL12A1 COL1A2 COL4A1 COL4A2 COL5A2 COL5A3 COLEC12 COMMD3 COP1 CORO1C COTL1 CPA4 CPE CPEB1 CPS1 CREB3 CREB5 CRIP2 CRTC3 CSF1 CSRP1 CST3 CTNND2 CTPS1 CTSZ CX3CL1 CXCL14 CXXC4 CYP1B1 CYS1 DAAM2 DAB2 DACT3 DAPK2 DCHS1 DCLRE1B DDHD2 DDIT4L DDR2 DENND1B DEPDC1 DIPK1C DIRAS2 DIRAS3 DKK1 DKK2 DLC1 DMGDH DNAAF11 DNAJC1 DOCK10 DPY19L1 DPYD DPYSL2 DRD2 DRD4 DTNA DUSP28 DUSP3 DYRK3 DZIP1L E2F2 EDN1 EFR3B EIF5A2 ELAVL3 ELOVL2 EMILIN2 EMP3 ENDOD1 ENTREP2 EPHA2 EPHA3 EPHA7 EVL EYA2 EYA4 FAF1 FAM107A FAM107B FAM219A FBXO43 FGF10 FGF14 FGFBP3 FHL1 FILIP1 FILIP1L FMN1 FN1 FOSL2 FRMD3 FRMD4B FRMD6 FUT9 FYTTD1 GALNT10 GALNT18 GARIN1B GAS2L3 GDPD5 GGH GJA5 GLCE GLIPR1 GLRB GLTPD2 GNB4 GNG11 GNPDA2 GOLGA1 GORAB GPD2 GPR161 GPR27 GPRASP2 GRIA1 GRIA3 GRM1 GSC GSTM5 GTF2B GUCY1A2 HBEGF HDAC9 HES4 HES5 HES7 HEY1 HOMER2 HPSE2 HS2ST1 HS3ST3A1 HS3ST3B1 IDH2 IFFO2 IFI16 IGFBPL1 IGSF11 IGSF9 IL17D IL1R1 IL32 INA IQGAP3 IRAK1 IRF2BP2 ITGA4 ITGB1BP1 ITGB3 ITGB8 ITPRIPL2 JAG1 JAK2 JOSD1 JPH2 JRKL JUN KANSL3 KCNJ2 KCNMB1 KCTD11 KCTD20 KIF18A KIF25 KIF7 KLHDC8A KLHL13 KLHL2 KLHL31 KMT5A KRT17 LAMA4 LANCL1 LGALSL LINS1 LIPG LIX1L LMNA LOXL4 LPAR6 LRRC8C LSM11 LUM LYPD1 MAB21L1 MACIR MAGI3 MALT1 MAP3K14 MAP3K20 MAP4K4 MAP7D1 MAPKAPK2 MBNL1 MBOAT2 MCAM MCUB MED8 MEF2C MEIS1 METTL24 MEX3A MFN2 MLLT11 MLLT3 MMP19 MPEG1 MPZ MRAS MRC2 MROH8 MSX1 MT2A MTCL3 MTFR1L MTMR1 MTMR6 MYCL MYL9 MYO16 MYOCD MYOF NAB1 NABP1 NANP NBL1 NCAM2 NDNF NDRG1 NEDD4 NEDD9 NEK2 NEK6 NES NEUROD4 NFKB1 NGEF NHLH1 NID1 NIPAL2 NIPSNAP3A NKAIN2 NKX6-1 NKX6-2 NNT NOD1 NOG NR4A3 NRIP3 NRN1 NTN4 NUBPL NUDT19 NUF2 OPTN ORAI2 OSBPL5 OSBPL6 OSMR PABPC5 PAG1 PALM2AKAP2 PAPPA PAPPA2 PBK PBX4 PCDH19 PCDH8 PCDH9 PDE10A PDE3A PDE4D PDE4DIP PDLIM3 PDP1 PEA15 PELI3 PEX11A PFN2 PHF19 PHF24 PHYHIPL PICALM PIGBOS1 PIK3C2B PLAGL1 PLAU PLCB4 PLEKHG3 PLPP3 PLPPR5 PM20D2 POGK POGLUT3 POLR3GL POPDC1 POPDC3 PPARGC1A PPIL6 PPP1R14C PPP1R15A PPP2R5B PPP3CC PRC1 PRELP PRKACB PRKCE PRMT8 PRR5L PRXL2A PSD3 PSTPIP2 PTPN21 PTPRM PTX3 RAB27B RAB32 RABIF RADX RALB RASSF1 RB1 RCAN1 RELB RELL1 RFTN2 RGS20 RGS3 RGS4 RGS5 RIC8B RNF122 RNF128 RNF144A RNF157 RNF180 RNF2 RNF212B RO60 RP9 RPS6KA3 RPS6KC1 RRAD RTL5 RTL8B RUSC2 S1PR1 SAMD4A SAP30 SBDS SCARA3 SCMH1 SCML1 SCRG1 SCUBE2 SDC2 SDCCAG8 SDE2 SEMA3C SERPINE1 SESTD1 SEZ6L SFT2D2 SGIP1 SGSM2 SH2D3C SH3GLB1 SH3RF1 SH3TC1 SH3TC2 SHROOM3 SKAP2 SLC1A4 SLC25A14 SLC25A24 SLC35D1 SLC39A6 SLC4A10 SLC7A14 SLC8A1 SNAP25 SNAP91 SNCA SNX1 SNX14 SNX7 SORBS2 SORCS1 SPAG1 SPAG6 SPAG8 SPARC SPHK1 SPON1 SPP1 SPTB SQSTM1 ST18 ST3GAL6 STEAP1B STOML3 STX12 STXBP6 SUN2 SUSD1 SVEP1 SVIP SWT1 SYNM SYNPO SZT2 TACC1 TAF1A TAGLN TANC2 TAS1R3 TBC1D12 TCEAL2 TCEANC2 TECPR1 TEK TENM2 TEX30 TGFB2 THAP3 THAP7 THBS1 TIMP2 TIMP3 TIPARP TIPRL TLNRD1 TM7SF3 TMCC3 TMEM108 TMEM255A TMSB15A TMSB15B TNFAIP3 TNFRSF9 TNFSF15 TNFSF4 TNS3 TOX3 TPM1 TPPP3 TRAF3 TRIM16 TRIO TRMT9B TRPC4 TSEN15 TSHZ2 TTL TTLL11 TTYH1 TUSC1 TWIST1 TXLNA TXNRD2 UBE2E3 UBE2J1 UBE2Q1 UBE2T UGCG VASH1 VEGFC VGF VGLL3 VPS45 VPS72 VSTM2B VSTM4 VTCN1 VXN WASF1 WASF3 WDR13 WDR47 WDR76 WIPF1 ZBED11 ZBTB18 ZCCHC17 ZFHX3 ZNF132 ZNF2 ZNF362 ZNF367 ZNF382 ZNF468 ZNF536 ZNF540 ZNF565 ZNF703 ZNF704 ZNF800 ZNHIT6 ZYG11B
Column: 12915_2022_1324_MOESM4_ESM.xlsx-Cluster_b_genes__FDR_0_05-Cluster_b_genes_2

Paper: PMC9153095 (part 2 of 3)
